Paper: PMC9177601
Gene lists read by software from the paper's tables and supplementary files (Rummagene). Names were converted to human gene symbols, whatever the organism studied; row order is not kept.

Column: 41598_2022_13719_MOESM3_ESM.xlsx-TF-TG_network-TF-TG_regulatory_relationships_TGs_are_member_of_magenta_and_purple_modules
Caption: TF–TG regulatory network. A list of TF–TG regulatory interactions is reported in supplementary file **S3**  Supplementary Information 3
Genes (106): APC, AR, ATF2, ATM, BRCA1, CEBPE, CREB1, CREB3L4, CTCF, DNMT3A, E2F1, EGR1, EHF, ELF3, ELK1, EP300, EPAS1, ESR1, ESRRA, ETS1, FOXA1, FOXA2, FOXM1, FOXO1, FOXP2, FOXQ1, GATA1, GATA2, GATA3, GLI2, HDAC1, HDAC2, HDAC5, HIF1A, HLX, HNF1A, HNRNPD, HOPX, HSF1, ID4, IKZF1, JUN, KDM2A, KLF4, LEF1, MECP2, MYC, MYCN, MYOD1, NAB1, NANOG, NCOR1, NFE2L2, NFKB1, NFYA, NFYB, NFYC, NKX2-1, NR0B1, NR1H4, NR3C1, NR5A1, NRF1, OTX2, PIAS1, PIAS2, PIAS3, PIAS4, POU1F1, POU2F3, POU3F2, POU5F1, PPARA, PPARG, RELA, REST, RFX1, SATB2, SIRT1, SMAD2, SMAD3, SMAD4, SMAD7, SNAI1, SOX2, SP1, SP3, SPDEF, SPI1, STAT1, STAT3, TAL1, TCF4, TEAD1, TFCP2, TP53, TP73, TWIST1, TWIST2, USF1, USF2, VDR, WT1, YBX1, ZEB1, ZNF24

Column: 41598_2022_13719_MOESM3_ESM.xlsx-TF-TG_network-Unnamed_1
Caption: TF–TG regulatory network. A list of TF–TG regulatory interactions is reported in supplementary file **S3**  Supplementary Information 3
Genes (75): ABCC1, BCL11A, CABLES1, CAMP, CD1D, CDK5R1, CNTNAP2, COL4A3, COL7A1, CST5, DLG1, DLX5, DNAJC12, DNM3, ETNK2, F10, FBP1, FGFR4, FGL1, FLG, FOLR1, FOXA2, FOXE1, FSTL3, FXR2, G0S2, GHR, GLS, HBEGF, IL6R, ITGB4, JUP, KCNN4, KLF2, KRT14, KRT15, KRT16, KRT19, KRT4, KRT7, LMO3, MSLN, MUC1, NFE2, NFKBIZ, NKX2-1, NR2F1, PAK1, PAX6, PLK3, PNRC1, PRG2, PTHLH, PTPRZ1, REN, RGN, RP1, S100A11, S100A2, SERPINB5, SESN3, SFN, SLC16A1, SLC2A1, SLC6A4, SLCO1B3, SOX2, SPRR1B, SPRR2A, ST3GAL5, TG, TMEM158, TNFRSF21, TP63, UGT1A9

Column: 41598_2022_13719_MOESM4_ESM.xlsx-Drug-TG-Unnamed_1
Caption: network is shown in Fig. 4, and further details are reported in Supplementary file **S4**  Supplementary Information 4
Genes (51): ABCC1, ABCC5, ATP1A2, CACNA1B, CACNA1C, COL4A3, CXCR2, CYP4B1, CYP4F11, F10, FGFR4, FOLR1, FOLR3, FXR2, GAL, GHR, GJB2, GJB4, GJB5, GJB6, GLS, GSTM3, HBEGF, HPN, HTR3A, IL4R, IL6R, KCNG1, KCNN4, KRT19, LIMK1, NFE2, PARP3, PGD, PLEKHH2, PRKCI, PSMB7, PTHLH, RAPGEF3, REN, RORC, SCNN1G, SFN, SH2D5, SLC2A1, SLC6A4, SLCO1B3, TXNRD2, UGT1A9, UNC13D, VIPR2

Column: 41598_2022_13719_MOESM6_ESM.xlsx-Hub_Drugs-TGs-Unnamed_1
Caption: drugs of NSCLC group compared to the normal group are reported in Supplementary file **S6**  Supplementary Information 6
Genes (19): ABCC1, ABCC5, ATP1A2, CACNA1B, CACNA1C, CYP4B1, FGFR4, FOLR1, GLS, GSTM3, HTR3A, IL6R, KRT19, NFE2, PLEKHH2, RORC, SLC6A4, SLCO1B3, UGT1A9

Column: 41598_2022_13719_MOESM6_ESM.xlsx-Hub_Drug-TFs-Unnamed_1
Caption: drugs of NSCLC group compared to the normal group are reported in Supplementary file **S6**  Supplementary Information 6
Genes (36): AR, ATM, BRCA1, DNMT3A, E2F1, ESR1, GATA1, GATA2, GATA3, HDAC1, HDAC2, HDAC5, HIF1A, IKZF1, MYC, MYCN, MYOD1, NFE2L2, NFKB1, NR0B1, NR1H4, NR3C1, NR5A1, PPARG, RELA, SMAD2, SMAD3, SMAD4, SP3, STAT1, TEAD1, TP53, TP73, VDR, WT1, ZEB1

Column: 41598_2022_13719_MOESM1_ESM.xlsx-purple_and_magenta_modules-Gene_list_of_Purple_and_Magenta_modules
Caption: p_value less than 0.01 were considered as the initial gene list (see supplementary file **S1**)  Supplementary Information 1
Genes (172): ABCA13, ABCC1, ABCC5, ABTB3, ACAP2, ADH7, AKR1B10, ALOX12B, ANKRD29, ASZ1, BCL11A, BDH1, CABYR, CACNA1B, CBY2, CDK5R1, CLCA2, CLDN20, CLDND2, CNTNAP2, COL7A1, CORO2A, CORO6, CRYBG2, CSF3, CXCR2, CYP2S1, CYP4F11, DHCR7, DIP2B, DLG1, DLK2, DLX5, DNAH9, DQX1, DSG3, DUOX1, DYNC1I1, ELOVL4, ETNK2, FAM219A, FLG, FOXE1, FREM3, FXR2, GAL, GAS2L1, GBP6, GCSH, GFOD1, GHR, GJB2, GJB4, GJB5, GJB6, GLS2, GOT2, GPR155, GPR15LG, GPR87, GPX2, GSTM3, GYS1, HBEGF, HDHD3, HSDL2, IGFL3, IGSF11, IL36G, INAVA, IRF6, ITGB4, ITPKB, JUP, KCNG1, KCNK1, KCNK7, KCNRG, KCTD1, KLK8, KREMEN1, KRT14, KRT15, KRT16, KRT19, KRT34, KRT4, KRT6A, KRT6B, LGI3, LHX2, LPAR3, LY6D, LYPD3, MOB3C, MRPL47, MTMR1, MYOM2, NECTIN1, NFIX, NHERF1, NUDT8, OVOL1, P3H2, PAK1, PARD6G, PAX6, PGD, PITX1, PLAC8, PLXNB3, PNRC1, PPIF, PRKCI, PROM2, PSMB7, PTHLH, PTPRZ1, RAB3C, RAE1, RAPGEFL1, RDH10, RIPK4, RNF168, S100A11, S100A2, SACK1B, SBSN, SERPINA11, SERPINB3, SERPINB4, SERPINB5, SESN3, SFN, SH2D5, SH3GL3, SHMT2, SLC16A1, SLC25A25, SLC2A1, SLC4A11, SLC6A4, SLCO1B3, SMIM43, SOWAHC, SOX2, SPACA4, SPRR1B, SPRR2A, STAP2, SULF2, SUSD4, TDRD5, TFAP2C, TMEM117, TMEM154, TMEM158, TMEM79, TMPRSS11D, TMPRSS4, TNNT2, TNNT3, TP63, TPD52, TPD52L1, TTC22, UGT1A9, URI1, VIPR2, WNK2, ZBTB33, ZMYND19

Column: 41598_2022_13719_MOESM1_ESM.xlsx-purple_and_magenta_modules-Unnamed_2
Caption: p_value less than 0.01 were considered as the initial gene list (see supplementary file **S1**)  Supplementary Information 1
Genes (160): ACOX2, ACOXL, ADAMTS9, ADGRD1, ADGRG4, ANXA11, APOH, ARHGEF17, ARIH2, ATP10B, ATP1A2, ATP8A2, AWAT2, BTD, BTN3A1, CABLES1, CACNA1C, CAMP, CANT1, CARD6, CD1D, CDC50A, CFAP126, CIMAP3, CKMT2, CLEC1A, CMTM2, COL4A3, CPM, CRACDL, CRIP2, CST5, CTSH, CYP4B1, DAAM2, DDOST, DGLUCY, DHRS12, DISP1, DLC1, DNAJC12, DNM3, DOK7, ECHDC3, EFEMP1, F10, FABP3, FAM184A, FBP1, FGFR4, FGL1, FHOD1, FKBP11, FLVCR2, FOLR1, FOLR3, FOXA2, FSTL3, G0S2, GCNT3, GLIS3, GLS, GNAI2, GPRC5A, HPN, HTR3A, IFT140, IKZF4, IL4R, IL6R, KCNN4, KIAA0513, KIF13B, KIF1C, KIFC3, KLF2, KLRF1, KRT7, KRT81, LGALS12, LIMK1, LIPH, LMO3, MAMDC2, MB, MESD, MGLL, MLPH, MSLN, MUC1, MYBPHL, NAPSA, NCALD, NFE2, NFKBIZ, NKX2-1, NOSTRIN, NR2F1, NUMA1, NUMB, OCIAD2, PARP3, PDIA4, PHYHD1, PJA2, PLEKHH2, PLK3, PLXNA2, PLXND1, PNPLA2, PON3, POPDC2, PPP1R12B, PPP1R14D, PRG2, RAB17, RAPGEF3, RASGRF1, RBPMS, REN, RGL3, RGN, RORC, RP1, RPS6KA2, SAMD10, SCNN1G, SELENBP1, SELENOW, SERPINA1, SERPINH1, SH3KBP1, SH3TC1, SHANK2, SHROOM4, SORBS2, SP110, SPAG4, SPNS2, ST3GAL5, SUSD2, SYTL3, TCIM, TMED3, TMEM125, TMEM53, TNFRSF21, TNFSF13, TNNC2, TNS2, TREM1, TXNRD2, UBA7, UNC13D, UNC93B1, VPS11, WDR6, ZBTB20, ZNF491, ZNF671

Column: 41598_2022_13719_MOESM5_ESM.xlsx-Drug-TF-Unnamed_1
Caption: Drug-TF interaction network, and the details of this network are reported in Supplementary file **S5**  Supplementary Information 5
Genes (48): APC, AR, ATF2, ATM, BRCA1, CREB1, DNMT3A, E2F1, ESR1, ESRRA, FOXO1, GATA1, GATA2, GATA3, HDAC1, HDAC2, HDAC5, HIF1A, IKZF1, JUN, MYC, MYCN, MYOD1, NFE2L2, NFKB1, NR0B1, NR1H4, NR3C1, NR5A1, POU5F1, PPARA, PPARG, RELA, SIRT1, SMAD2, SMAD3, SMAD4, SMAD7, SP1, SP3, STAT1, STAT3, TEAD1, TP53, TP73, VDR, WT1, ZEB1
